Gene lists read by software from the paper's tables and supplementary files (Rummagene). Names were converted to human gene symbols, whatever the organism studied; row order is not kept.

Genes (16): LAMA5, DCN, ANXA4, REG1A, LUM, BGN, LAMC1, ANXA2, CTSD, PRSS2, COL18A1, COL14A1, HSPG2, LAMB1, LAMA2, FBN2
Column: bioengineering-11-00183.nxml-Table_2-Gene

Paper: PMC10886056
